Paper: PMC4274851
Gene lists read by software from the paper's tables and supplementary files (Rummagene). Names were converted to human gene symbols, whatever the organism studied; row order is not kept.

Column: TSWJ2014-854267.nxml--Groups
Caption: **Table 1**  Percentage reduction of glycemia by treatment with test compounds in nicotinamide-STZ diabetic ratsDay 7G1G2G3G4G5G6G7G8
Genes (6): BAG6, C6orf47, CLIC1, GPANK1, MSH5, PRB3
